Source: Rummagene, which extracts columns of genes from supplementary tables. Genes are given as human symbols even where the study used another organism, and not in the table's order.

Genes (121): ACTB ACTG1 ARL4C B2M BTG1 CD69 CD74 CD8A CFL1 CXCR4 DUSP1 EEF1A1 EGR1 EIF1 ETS1 FMN1 FOS FOSB FRMD4B FTH1 GALNT11 GNAS H3-3B HBA1 HBA2 HBB HLA-A HLA-B HLA-DRA HLA-E IDE IFNGR2 IL7R IRS2 JUN JUNB JUND KLF2 KLF6 LGALS3BP MS4A1 MT-ATP8 MT-CO1 MT-CO2 MT-CYB MT-ND1 MT-ND2 MT-ND4 MT1E MT1X MT2A NAP1L1 NBAS NFKBIA NPM1 NREP ORMDL3 PABPC1 PIM2 PPM1N PPP1R15A PTMA RABGAP1 RGCC RGS1 RPL10 RPL10A RPL11 RPL12 RPL13 RPL13A RPL14 RPL19 RPL21 RPL22 RPL23 RPL27A RPL3 RPL30 RPL31 RPL32 RPL34 RPL35A RPL36 RPL37 RPL37A RPL38 RPL39 RPL41 RPL5 RPL9 RPLP1 RPLP2 RPS12 RPS13 RPS15A RPS16 RPS19 RPS20 RPS21 RPS23 RPS24 RPS25 RPS27 RPS27A RPS28 RPS29 RPS5 RPS6 RPS8 RTKN2 STK17B TMSB4X TNFAIP3 TOB1 TPT1 TSC22D3 TXNIP VIM ZFP36 ZFP36L2
Column: DataSheet_3.xlsx-Activated_CD4_T-Genes
Caption: Pseudobulk differential gene expression of the cell types highlighted in the study  Click here for additional data file

Genes (40): ACTB ANKRD12 CD74 CD83 CFL1 CXCL8 DUSP1 FOSB FTL HBA1 HBA2 HBB HLA-A IFITM3 IL1R2 JUNB JUND LYZ MT-ATP8 MT-CO1 MT-CYB MT-ND2 MT-ND3 MT-ND4 MT-ND5 MT2A NFKBIA PABPC1 PSAP RPL21 RPL23 RPL32 RPL34 S100A4 S100A8 S100A9 SAT1 THBS1 TMSB4X ZFP36
Column: DataSheet_3.xlsx-CD4_TCM-Genes
Caption: Pseudobulk differential gene expression of the cell types highlighted in the study  Click here for additional data file

Genes (181): ACTB ACTG1 ACTR2 AKAP13 ANP32B ARL4C ARPC2 ATP5F1E B2M BCL6 BCLAF1 BTG1 CALM1 CCL4 CCL5 CD74 CFL1 CIRBP CLU COX6C CXCR4 CYCS DCP1A EEF1A1 EFHD2 EIF1 EIF4B EPS15 FADS3 FAM107A FAU FCER1G FCN1 FOS FTH1 FTL GAPDH GNAI2 GNLY GPM6A GRB2 H3-3A H3-3B HBA2 HBB HCLS1 HLA-A HLA-B HLA-C HLA-DRA HLA-DRB1 HNRNPA1 HNRNPD HNRNPL IFI6 IFITM2 ITGB2 JUNB JUND KCNH2 KLF2 KLF6 KPNB1 LCP1 MGA MT-ATP8 MT-CO1 MT-ND2 MYADM MYH7B MYO10 NACA NCALD NEDD4L NFKBIA NKG7 NPM1 OAZ1 PABPC1 PCNX2 PFN1 PPIA PPM1N PPP1R15A PSAP PSMB2 PTMA RAC1 RBM39 RDH11 RGS16 RHOG RIC8B RPL10 RPL10A RPL11 RPL13 RPL13A RPL14 RPL15 RPL18A RPL19 RPL21 RPL22 RPL23 RPL26 RPL27 RPL27A RPL28 RPL29 RPL3 RPL30 RPL31 RPL32 RPL34 RPL35 RPL35A RPL36 RPL37 RPL37A RPL38 RPL39 RPL41 RPL5 RPL6 RPL7 RPL8 RPLP1 RPLP2 RPS11 RPS12 RPS13 RPS14 RPS15 RPS15A RPS16 RPS18 RPS2 RPS20 RPS21 RPS23 RPS24 RPS25 RPS26 RPS27 RPS27A RPS28 RPS29 RPS3A RPS4X RPS5 RPS6 RPS7 RPS8 S100A10 S100A8 S100A9 SASH1 SAT1 SEZ6 SH3BGRL3 SLCO1B1 SMAP2 SRGN SYDE2 TAGLN2 TMA7 TMEM106B TMSB10 TMSB4X TOMM7 TPP1 TPT1 TSC22D3 TXNIP TYROBP VIM YWHAZ ZEB2 ZKSCAN5 ZNF268
Column: DataSheet_3.xlsx-CD8_TCM-Genes
Caption: Pseudobulk differential gene expression of the cell types highlighted in the study  Click here for additional data file

Genes (224): AAMDC ABCB4 ACADS ACBD3 ACER3 ADH6 ANGPT2 ANKRD11 ANKS1B ARFGAP3 ARHGAP21 ARHGEF10 ASPA ATP10B ATP8A2 AUTS2 BAZ2A BBS9 BOD1L1 BPTF BRSK1 C12orf60 C1orf159 C1orf35 C20orf96 CA12 CA5A CACNA1A CASC3 CATSPER2 CATSPERT CCDC170 CCDC88A CCDC91 CCN5 CD300A CD70 CDH4 CDK5RAP2 CDK6 CELF5 CFAP45 CHAF1A CHD2 CHST12 CNOT10 CNTRL COA8 COG4 COG7 COMP CPEB1 CPSF2 DAW1 DCTN2 DDR1 DFFB DNAJA4 DNAJC3 DOCK6 DUSP18 EOLA2 EPHB4 ERBB3 FAM124A FAM168A FAM221B FBLIM1 FBXO41 FGF12 FGF23 FST FZD3 GABRB1 GPSM2 GSTM3 HBA1 HBA2 HBB HBM HES2 IL1RAPL1 IL20RA IL23R INTU IRX2 ITPRIPL1 JCHAIN KANK1 KANTR KBTBD7 KCNJ14 KIF1B KLC4 KLHDC3 KLHL3 KLHL34 LAMB1 LCOR LCTL LDB3 MAP1LC3B MCEE MIMS2 MLF1 MT-ATP8 MT-CO1 MT-CYB MT-ND2 MT-ND3 MT-ND4 MT-ND4L MUC19 MUC20 MYO16 NABP1 NBPF1 NBPF20 NBPF9 NCALD NEMF NEUROD1 NEUROD2 NKRF NMD3 NOM1 NOS1 NSMCE1 NUBPL NUP58 OLAH ONECUT3 OR11G2 OR1A1 OR51D1 PAG1 PARP15 PAWR PCDH17 PCLAF PCNX1 PDE11A PDE1A PDE7B PGBD5 PHACTR4 PHF23 PIAS4 PLA2R1 PLAT POLR1F POLR3G PON3 POU3F1 PRKAA2 PRMT7 PRPF18 PRTG PTAFR PTGIR PTPN14 PXDN RAB3IP RAET1E RASAL2 RBFOX3 RBM18 RBM4B RBM6 RGS16 RGS17 RNF111 ROR1 RPS6KA5 RSRC2 RTKN2 RYBP SCGB2A2 SCN3A SEC13 SEZ6 SGCD SH3BP5L SLC26A4 SLC35E3 SLC4A1 SLC5A8 SLIT3 SP100 ST6GALNAC6 STARD3NL STMN2 STOX2 STPG1 SYT12 TBL3 TCF25 TCOF1 TEAD3 TF TFEC THOC2 TLR3 TMEM14B TMEM44 TRIM3 TRMT10C TRMT6 TTYH3 TUBD1 TYW1B UNC5D UTRN VIRMA WBP4 WDR36 WTIP ZDBF2 ZNF516 ZNF528 ZNF536 ZNF561 ZNF843 ZNG1A
Column: DataSheet_3.xlsx-CD8_TEM-Genes
Caption: Pseudobulk differential gene expression of the cell types highlighted in the study  Click here for additional data file

Genes (411): ACTB ACTG1 ACTR2 ACTR3 ADA2 ADM AHNAK AIF1 AKAP13 ALDH2 ANXA1 ANXA2 APLP2 APOBEC3A AREG ARF1 ARHGDIB ARL4A ARL4C ARPC2 ARPC3 ARPC5 ARRB2 ASAH1 ATF3 ATF4 ATP5F1E ATP5MC2 B2M BASP1 BCL2A1 BHLHE40 BRI3 BTG1 BTG2 C1QA C1QB C1QC C1orf162 C1orf54 C5AR1 CAP1 CAPZB CCDC88A CCL20 CCL3 CCL3L1 CCL4 CCL4L2 CCNI CCNL1 CD14 CD163 CD1C CD44 CD52 CD53 CD63 CD74 CD83 CDKN1A CEBPB CEBPD CFL1 CFLAR CFP CH25H CHMP1B CLEC7A COTL1 COX4I1 COX6C COX7C CSDE1 CSRNP1 CST3 CSTA CTSB CTSS CXCL1 CXCL2 CXCL3 CXCL8 CXCR4 CYBB CYP1B1 DAZAP2 DDIT4 DDX21 DDX5 DUSP1 DUSP2 DUSP6 EEF1A1 EEF1B2 EEF1D EEF2 EFHD2 EGR1 EIF1 EIF4G2 EMP3 ENO1 EREG EVI2B FAU FCER1A FCER1G FCGR3A FCN1 FGR FKBP5 FOS FOSB FPR1 FTH1 FTL FYB1 G0S2 GABARAPL1 GADD45B GAPDH GLIPR1 GNAI2 GNAS GNB1 GPR183 GRB2 GRN H3-3A H3-3B HBA2 HBB HBEGF HCLS1 HES1 HLA-A HLA-B HLA-C HLA-DPA1 HLA-DPB1 HLA-DQA1 HLA-DQB1 HLA-DRA HLA-DRB1 HLA-DRB5 HLA-E HMGB1 HMGB2 HMGN2 HNRNPA1 HNRNPA2B1 HNRNPC HNRNPDL HNRNPK HNRNPU HSP90AB1 HSPA5 ID2 IER2 IER3 IFI27 IFI35 IFI6 IFITM2 IFITM3 IL1B IL1R2 IL1RN IQGAP1 IRF2BP2 IRF8 IRS2 ITGB2 ITM2B JARID2 JUN JUNB JUND KLF10 KLF2 KLF4 KLF6 LAPTM5 LCP1 LDHA LGALS1 LGALS3 LGALS9 LILRA5 LMNA LSP1 LYN LYZ MACROH2A1 MAFB MAFF MAP1LC3B MAP3K8 MAPK14 MARCKS MCL1 MIDN MNDA MPEG1 MS4A6A MS4A7 MT-ATP8 MT-CO1 MT1E MT1G MT1X MT2A MXD1 MYADM MYL12B MYL6 NACA NAMPT NAP1L1 NCF2 NDUFA1 NFKBIA NFKBIZ NINJ1 NLRP3 NPC2 NPM1 NR4A1 OAZ1 PABPC1 PCBP1 PCBP2 PFDN5 PFN1 PGD PGK1 PIM3 PKM PLAUR PLBD1 PLEK PLIN2 PLP2 PNPLA2 PNRC1 PPIA PPIF PPP1R15A PRR13 PSAP PTGES3 PTGS2 PTMA PTP4A2 PTPRC RAC1 RAC2 RACK1 RBM3 RBM39 RGCC RGS1 RGS2 RHOA RHOB RHOG RNASE1 RNASE2 RPL10 RPL10A RPL11 RPL12 RPL13 RPL13A RPL14 RPL15 RPL18 RPL18A RPL19 RPL21 RPL22 RPL23 RPL23A RPL24 RPL26 RPL27 RPL27A RPL28 RPL29 RPL3 RPL30 RPL31 RPL32 RPL34 RPL35 RPL35A RPL36 RPL37 RPL37A RPL38 RPL39 RPL4 RPL41 RPL5 RPL6 RPL7 RPL7A RPL8 RPL9 RPLP1 RPLP2 RPS11 RPS12 RPS13 RPS14 RPS15 RPS15A RPS16 RPS18 RPS19 RPS2 RPS20 RPS21 RPS23 RPS24 RPS25 RPS26 RPS27 RPS27A RPS28 RPS29 RPS3 RPS3A RPS4X RPS5 RPS6 RPS7 RPS8 RPS9 S100A10 S100A11 S100A12 S100A4 S100A6 S100A8 S100A9 SARAF SAT1 SDCBP SELL SERF2 SERPINA1 SERPINB1 SERPINB2 SF1 SFPQ SH3BGRL3 SLAMF7 SLC25A6 SLC2A3 SMAP2 SOCS3 SOD2 SPI1 SRGN SRSF5 STK17B TAGLN2 THBD THBS1 TIPARP TKT TLN1 TMBIM6 TMSB10 TMSB4X TNF TNFAIP2 TNFAIP3 TNFRSF1B TPM3 TPMT TPP1 TPT1 TSC22D3 TSPO TXNIP TYROBP UBA52 UBC UBE2D3 UQCRB VCAN VIM VSIG4 VSIR WAS WDFY4 YBX1 YPEL5 YWHAB YWHAZ ZEB2 ZFAND5 ZFP36 ZFP36L1 ZFP36L2 ZNF331 ZNF385A ZYX
Column: DataSheet_3.xlsx-Classical_Monocyte-Genes
Caption: Pseudobulk differential gene expression of the cell types highlighted in the study  Click here for additional data file

Genes (168): ACTB ACTG1 AGAP6 AP1M1 APEX2 AREG ARL4C B2M BICRAL BTG1 C3orf38 C5AR1 CALM1 CAMK4 CCL3 CCL4 CCL5 CD74 CFL1 CNST CXCR4 DNAJB11 DUSP1 DUSP4 EEF1A1 EIF1 ENOPH1 FABP5 FOS FOSB GNLY GTF2A2 GZMK H3-3B HLA-A HLA-B HLA-C HLA-E HSPA14 HSPBP1 IBTK IFIT2 IFNG IL32 IL7R INPP4B IRS2 JUN JUNB JUND KLF16 KLF2 KLF6 LBR LPAR6 MAPKAP1 MCM4 MFN2 MIGA2 MKI67 MPP7 MRPS30 MT-ATP8 MT-CO1 MT-ND2 MT-ND4L MT1E MT1X MT2A MYLIP NFKBIA NKG7 NR1D2 NSG1 OGFRL1 PABPC1 PCNA PELI1 PFN1 PGRMC2 PIGK PLEKHF1 PLEKHF2 POLR2I PTMA RAP2A RBM48 RGCC RGS1 RIOK3 RNF114 RPL10 RPL10A RPL11 RPL13 RPL13A RPL15 RPL21 RPL23 RPL23A RPL26 RPL27A RPL3 RPL30 RPL31 RPL32 RPL34 RPL37 RPL37A RPL38 RPL39 RPL41 RPL6 RPL9 RPLP1 RPS11 RPS12 RPS13 RPS14 RPS15A RPS16 RPS18 RPS19 RPS2 RPS20 RPS21 RPS23 RPS24 RPS27 RPS27A RPS28 RPS29 RPS4X RPS5 RPS6 RPS7 RPS8 S100A4 S100A8 SEC22B SELL SH2D1B SH3BGRL3 SLC5A3 SQOR SRGN SS18L2 STIP1 STMN1 STX12 SYNJ2BP TCEAL3 THOC7 TIPARP TMEM120A TMSB4X TNFAIP3 TPT1 TSC22D3 TUBA1B TXNIP TYMS VEGFB VPS26B WDR76 YPEL5 ZFP36 ZNF721
Column: DataSheet_3.xlsx-NK_Cell-Genes
Caption: Pseudobulk differential gene expression of the cell types highlighted in the study  Click here for additional data file

Genes (483): AAMDC ABCB4 ABCC3 ACADS ACBD3 ACER3 ACTB ACTG1 ACTR2 ADAMTS4 ADH6 ADRA1A AGMAT AKAP13 AKT2 ANGPT2 ANKRD11 ANKRD12 ANKRD13A ANKRD44 ANKS1B ANP32B ARFGAP3 ARHGAP21 ARHGEF10 ARL4C ARPC2 ARPC5 ASPA ATP10B ATP5F1E ATP5MJ ATP8A2 AUTS2 B2M BACH2 BAZ2A BBS9 BCL6 BCLAF1 BOD1L1 BPTF BRSK1 BTG1 C12orf60 C1orf159 C1orf35 C20orf96 CA12 CA5A CACNA1A CALM1 CASC3 CASP4 CATSPER2 CATSPERT CBFA2T3 CC2D1A CCDC170 CCDC88A CCDC91 CCL4 CCL5 CCN5 CD164 CD300A CD69 CD70 CD74 CD83 CD8A CDH4 CDK5RAP2 CDK6 CELF5 CFAP45 CFL1 CHAF1A CHD2 CHST12 CIRBP CLK1 CLU CNOT10 CNTRL COA8 COG4 COG7 COMP COX6C CPEB1 CPSF2 CSF3R CXCL8 CXCR4 CYCS DAW1 DCP1A DCTN2 DDR1 DFFB DHX33 DNAJA4 DNAJC3 DOCK6 DST DUSP1 DUSP18 EEF1A1 EFHD2 EGR1 EIF1 EIF4B EOLA2 EPHB4 EPS15 ERBB3 ETS1 FADS3 FAM107A FAM124A FAM168A FAM221B FAU FBLIM1 FBXO41 FCER1G FCN1 FGF12 FGF23 FMN1 FOS FOSB FRMD4B FST FTH1 FTL FZD3 GABRB1 GALNT11 GAPDH GDF11 GMFB GNAI2 GNAS GNLY GPM6A GPSM2 GRB2 GRM3 GSTM3 GTF2H5 H3-3A H3-3B HBM HCLS1 HES2 HLA-A HLA-B HLA-C HLA-DRA HLA-DRB1 HLA-E HNRNPA0 HNRNPA1 HNRNPD HNRNPL IDE IFI6 IFITM2 IFITM3 IFNGR2 IL1R2 IL1RAPL1 IL20RA IL23R IL7R INTU IRS2 IRX2 ITGB2 ITPRIPL1 JCHAIN JUN JUNB JUND KANK1 KANTR KAT6A KBTBD7 KCNE4 KCNH2 KCNJ14 KIF1B KLC4 KLF2 KLF6 KLHDC3 KLHL3 KLHL34 KLHL7 KPNB1 LAMB1 LCOR LCP1 LCTL LDB3 LGALS3BP LYN LYZ MAP1LC3B MAP3K8 MAPRE2 MCEE MCM5 MGA MIMS2 MIS18BP1 MLF1 MMP3 MS4A1 MT1E MT1X MT2A MUC19 MUC20 MYADM MYH7B MYO10 MYO16 MYSM1 NABP1 NACA NAP1L1 NBAS NBPF1 NBPF20 NBPF9 NCALD NCOA5 NEDD4L NEMF NEUROD1 NEUROD2 NFKBIA NKG7 NKRF NMD3 NOM1 NOS1 NPM1 NPRL2 NREP NSMCE1 NUBPL NUP58 OAZ1 OLAH ONECUT3 OR11G2 OR1A1 OR51D1 ORMDL3 PABPC1 PAG1 PARP15 PAWR PCDH17 PCLAF PCNX1 PCNX2 PDE11A PDE1A PDE7B PDIA3 PFN1 PGBD5 PGRMC1 PHACTR4 PHF23 PIAS4 PIM2 PLA2R1 PLAT PLD5 POLR1F POLR3G PON3 POU3F1 PPIA PPM1N PPP1R15A PRKAA2 PRMT7 PRPF18 PRR13 PRTG PSAP PSMB2 PTAFR PTGIR PTMA PTPN14 PXDN RAB3IP RABGAP1 RAC1 RAET1E RASAL2 RASSF1 RBFOX3 RBM18 RBM25 RBM39 RBM4B RBM6 RBMS3 RDH11 RGCC RGPD2 RGS1 RGS16 RGS17 RHOG RIC8B RNF111 ROR1 RPL10 RPL10A RPL11 RPL12 RPL13 RPL13A RPL14 RPL15 RPL18A RPL19 RPL21 RPL22 RPL23 RPL26 RPL27 RPL27A RPL28 RPL29 RPL3 RPL30 RPL31 RPL32 RPL34 RPL35 RPL35A RPL36 RPL37 RPL37A RPL38 RPL39 RPL41 RPL5 RPL6 RPL7 RPL8 RPL9 RPLP1 RPLP2 RPS11 RPS12 RPS13 RPS14 RPS15 RPS15A RPS16 RPS18 RPS19 RPS2 RPS20 RPS21 RPS23 RPS24 RPS25 RPS26 RPS27 RPS27A RPS28 RPS29 RPS3A RPS4X RPS5 RPS6 RPS6KA5 RPS7 RPS8 RSRC2 RTKN2 RYBP S100A10 S100A4 S100A8 S100A9 SASH1 SAT1 SCGB2A2 SCN11A SCN3A SEC13 SECISBP2 SEZ6 SGCD SH3BGRL3 SH3BP5L SLC26A4 SLC35E3 SLC4A1 SLC5A8 SLCO1B1 SLIT3 SMAP2 SP100 SPARC SPG7 SRGN ST6GALNAC6 STARD3NL STK17B STMN2 STOX2 STPG1 SYDE2 SYT12 TAGLN2 TBL3 TCF25 TCOF1 TEAD3 TF TFEC THBS1 THOC2 TLR3 TMA7 TMEM106B TMEM14B TMEM44 TMSB10 TMSB4X TNFAIP3 TOB1 TOMM7 TPP1 TPT1 TRAPPC6A TRIM3 TRMT10C TRMT6 TSC22D3 TTYH3 TUBD1 TXNIP TYROBP TYW1B ULK1 UNC5D UTRN VIM VIRMA WBP4 WDR36 WRN WTIP YWHAZ ZCCHC7 ZDBF2 ZEB2 ZFP36 ZFP36L2 ZKSCAN5 ZNF268 ZNF516 ZNF528 ZNF536 ZNF561 ZNF843 ZNG1A
Column: DataSheet_4.xlsx-gene_module-Gene_ID
Caption: enrichment for the immune and inflammatory response associated molecular functions ( Figures 4I–L ; **Supplementary File 4**)  GO enrichment analysis of the genes from each module  Click here for additional data file

Genes (11): CD300A CDK6 DDR1 DFFB IDE JCHAIN NMD3 PIAS4 RNF111 TRMT10C WRN
Column: DataSheet_4.xlsx-Module_4_GO-Genes

Paper: PMC9755500
